Source: Rummagene, which extracts columns of genes from supplementary tables. Genes are given as human symbols even where the study used another organism, and not in the table's order.

Genes (5): CFI CFH C9 VTN C3
Column: main.nxml--Gene_Locus
Caption: al., 2016, Gold et al., 2006, Maller et al., 2007, Yates et al., 2007 (**Table 1**)  Genes in the complement system associated with AMDC2/CFBC3C9CFHCFHR1-CFHR3CFIVTN

Paper: PMC5380947
